Paper: PMC10576937
Gene lists read by software from the paper's tables and supplementary files (Rummagene). Names were converted to human gene symbols, whatever the organism studied; row order is not kept.

Column: sj-docx-1-cix-10.1177_11769351231202588.docx-0-Symbol
Caption: sj-docx-1-cix-10.1177_11769351231202588 – Supplemental material for Applying a Gene Reversal Rate Computational Methodology to Identify Drugs for a Rare Cancer: Inflammatory Breast Cancer  Click here for additional data file
Genes (33): LRRC2 EPHB1 PPP6R1 PPM1F RPA4 KCNS1 CD86 CXCL13 HBA1 VPS18 HBB ZCCHC13 KRT1 ADAMDEC1 LCK GZMB ALAS2 MS4A1 HBD TARP HBA2 CCR7 FAT2 SELL WDR33 PLAC8 NAV2 LAMP3 SLC51B CGB1 CCDC66 TRPM6 CABP7

Column: sj-docx-1-cix-10.1177_11769351231202588.docx-1-MGC87631
Genes (41): SLC7A5 PLCB2 GPR18 CD8A ASGR1 GZMA ERG SLC45A4 CORO1A RIMS3 GZMK AFG2B SP100 AKAP12 VWF SPOCK2 LYZ RIPOR2 LTB PIK3R5 ZNF552 ATP11A CD247 CST7 CD38 SETD5 MED17 CD2 DPYSL4 MEIS2 SLC10A1 ITK ERAP2 H4C1 KLRK1 TRAF3IP3 CD52 GPR171 IL2RG RBM22 STS

Column: sj-docx-1-cix-10.1177_11769351231202588.docx-2-NKX6-1
Genes (41): TRAT1 PRF1 NCOR2 JPT1 ENPEP CCL2 CD27 PIK3CD PPP1R14A PAX5 SP140 SDK2 CENPT SDC1 TGFA TRD CXCL12 FOLH1 CD48 IRF8 PIF1 ALK ECEL1 PTPN7 PPBP RGS18 TOX ARHGAP15 TCL1A BACH1 PCDH17 ACVRL1 PDXDC1 RUNX3 PCDHB9 TMOD2 SH2D1A NOTCH1 FAM162B BIRC3 ANXA2R

Column: sj-docx-1-cix-10.1177_11769351231202588.docx-3-LOC283624
Genes (39): STK17A IRF1 SLC22A7 KLHL9 ARHGAP45 FAM110D PVRIG CCT8 SEPTIN6 RNASE6 ATAD5 CDH5 TEK SLCO3A1 RASSF2 SFN CCR5 BIN1 AFDN LY6G5B CD83 ARHGAP11A IFI44L FGL2 ARPC1B MCUB TSPAN18 MAP4K1 LBR RHOF CYBA BOC SERPINB9 RUBCNL PROS1 TAP1 ADGRF5 SEL1L3 PEAR1

Column: sj-docx-1-cix-10.1177_11769351231202588.docx-4-NASP
Genes (42): MICAL2 IGFLR1 DAB2 PSMB2 TMC6 SF3A3 CAP1 PRKCB MELK BTN2A2 HSP90B1 GRK6 RPL38 FPR1 SART3 COA1 CD72 KRCC1 ARPC5L STAT4 PARP1 RPS6KA1 ANKRD11 EXOSC9 LPIN2 TOR1A PPP1CA TES TCF4 JMJD6 MARCKS HMGN4 FOLR1 ELOVL1 AK1 INHBC IQGAP1 RPL37A WNK1 VOPP1 YBX1 MCTP1

Column: sj-docx-1-cix-10.1177_11769351231202588.docx-5-LOC1005071
Genes (41): FFAR2 SRSF7 PARL TUBA1C ABCC10 TGM4 C2CD2L ZNF710 CTSA PGS1 PNP EIF3K MRM2 MYCBP2 TUBA1B MERTK TBC1D2 NAA15 CFAP74 ZFR PSMC2 ESF1 RPL27A PPARD NFATC3 NUDT1 MAK16 TNPO1 MBD4 CBL EHD1 MAPKAPK2 PSMD2 NUP85 WSB2 ATP5F1A NDUFAF3 ACOX1 ARPC2 SRP72 H3-3A

Column: sj-docx-2-cix-10.1177_11769351231202588.docx-0-Symbol
Caption: sj-docx-2-cix-10.1177_11769351231202588 – Supplemental material for Applying a Gene Reversal Rate Computational Methodology to Identify Drugs for a Rare Cancer: Inflammatory Breast Cancer  Click here for additional data file
Genes (41): PHF3 PNRC1 METTL25B TGIF2 GTF2F2 MTIF2 LTN1 PEX19 CUL2 ELF2 PEX11B CTBP2 SLC30A5 SP3 SAFB CRK RFXAP KDM1A RPL34 UCN USP21 DNAJB6 BCKDK GABPA PAK2 TSPAN14 TOMM22 RYK PPOX ACTG1 ANXA7 IDE ATP7A MDM4 INTS12 MTRF1 DYNC2LI1 TMCO1 RIC8B NFKBIL1 GABPB1

Column: sj-docx-2-cix-10.1177_11769351231202588.docx-1-GLOD4
Genes (38): ARL3 ZC3H13 DOP1A ATF2 USPL1 GET1 KDM3B ORC3 PRPF6 SENP6 PQBP1 TRIM13 KCTD3 RO60 ULK2 NCOR1 RCOR3 SSR1 COPG1 YPEL1 SLC25A15 CANX NUFIP1 VPS45 ZNF415 TARDBP RSBN1 SMIM8 CASP8AP2 TPP2 ALMS1 UBE2M DHX57 PBXIP1 SOCS5 AUTS2 PRKD3 INTS3

Column: sj-docx-2-cix-10.1177_11769351231202588.docx-2-TGFB2
Genes (33): DNAH2 CFAP418 TBL1XR1 SERINC2 BHLHE40 FOSB CCDC71 GNG12 HPN GLYATL1 HERC3 CDC42EP3 ZNF680 FOS UTS2 PEX11G GLYAT DUSP1 ACSM1 CROT LIN52 IGFBP5 TCIM GRK4 ZBTB16 STC2 C4B EYA4 SEMA3E MORN4 PHYHD1 LRRC56 RGS18
